Paper: PMC8120696
Source: Rummagene, which extracts columns of genes from supplementary tables. Genes are given as human symbols even where the study used another organism, and not in the table's order.

Column: mbc-32-169.nxml--Cell_Cycle_DNA_Regulation
Caption: biogenesis and function, cell cycle, protein translation, cell adhesion, migration, and signaling, among others (**Table 1**)  All 356 candidate genes identified in the primary screen were sorted according to their biological functionANKRD36C12orf76C1orf189C3orf41/FAM198AC8orf82C9orf66CLUL1CUTACYB561D2FAM91A2/LINC00869hCG_1644355hCG_1813624/LINC02499LENG8LOC441376/AARDLOC642563LOC643377LOC727780LOC728325/HMGN1P21MAGEA12MYEOVOCIAD1PAGE1PMF1RGAG1SLFN12TMEM104TSGA10IPTSPYL1TXNDC16WBP1L
Genes (60): AEBP1, ASCC1, ATAD5, ATF7IP, BCLAF1, BRD1, CAMTA2, CASP4, CASP8, CEBPA, CHRAC1, CUX1, DDI2, DIS3L2, DONSON, ETAA1, FASTKD4, FOXD1, FOXF2, FOXO1, GTF2F2, HMG20A, HSFX1, MACROH2A2, MAD1L1, MCM2, MCM3, MESP1, MND1, MRTFA, NDRG4, NSD2, OIP5, PCGF1, PHF12, PIWIL2, POLR1C, POU4F1, PRC1, PRPF19, PUS7, SAP130, SMARCC2, SOX8, SP1, SP3, SSBP2, TAF9B, TELO2, TUSC2, TWIST1, UBXN7, XPA, ZIM2, ZMYM3, ZNF202, ZNF524, ZNF616, ZNF773, ZNF830

Column: mbc-32-169.nxml--TF_involved_in_Ciliogenesis
Genes (15): ABCF1, CRX, DDX3Y, EEF1G, EIF3A, EIF3C, FKBP9, HIF1A, HNRNPUL1, KHDRBS2, NOTO, RPL19, RPL23, SNRNP200, VARS1

Column: mbc-32-169.nxml--Signaling
Genes (25): ANKRD27, CREM, DENND4A, EDA, FGF5, GSK3B, JAK3, LTBP3, MS4A7, NCOA5, OR13H1, OR4K1, PEG10, PPM1A, RCC1, REEP4, REN, RHEBL1, RICTOR, SPPL2A, STAB2, TLR5, TNFRSF10C, WNT3, YWHAZ

Column: mbc-32-169.nxml--GTPase_Signaling
Genes (19): ACTG1, AGBL5, ARHGAP28, ARHGEF5, BAIAP2, DENND4B, DIRAS3, DRG2, KEL, KLHL20, LMOD3, OR6N2, RAB9A, RASA3, RGS11, RIN2, TAS2R13, TWF1, WASF2

Column: mbc-32-169.nxml--Adhesion_and_Migration
Genes (29): ADAM2, ADAM30, ADAMTS2, BTBD7, CAPN2, CD6, CDH16, CERCAM, COL5A3, FERMT2, FNDC3A, GNA12, HS3ST3B1, HS3ST5, ITGAL, ITGB1BP1, LAMB4, MMP24, NDST2, PARVB, PRG4, PTPRA, TEC, TIMP3, TLN1, TMEM204, TNN, VAV2, VTN

Column: mbc-32-169.nxml--Microtubules_Centrosome
Genes (24): AGAP3, ANPEP, ARF5, B4GALT5, CAV1, CFAP184, COG2, COPS2, CPLX2, CYTH1, DYNC1I2, DYNC1LI2, EXOC1, ITSN2, KIAA0319, SNX3, SPAG4, STMN3, SYTL4, TUBG1, VAMP2, VAMP4, VPS13D, VPS35

Column: mbc-32-169.nxml--Lipid_Metabolism
Genes (32): ACACA, ALDH16A1, ATP5MC2, CEPT1, CLPS, DECR2, ELAC2, FIG4, GSTA4, HACD2, INPP4B, LCN2, MRPL13, MRPL14, MRPL45, MRPS18A, MRPS30, MRPS31, MTCH1, MTERF1, NDUFB7, NDUFS8, NLRX1, PLEKHA2, PNPLA4, PRELID3A, SLC25A5, STC1, TM6SF2, UGT2B10, UQCR10, YME1L1

Column: mbc-32-169.nxml--ER
Genes (34): ANKZF1, ASIC2, C2CD5, CATSPERB, CHRNA10, G6PC2, GABRA1, GABRA2, GGCX, GLRA1, GLRA3, GRIK3, GRIN3A, GSTT1, HVCN1, KCNAB3, KCNG1, KCNK13, KCNK6, NACA2, SCN2B, SLC12A1, SLC15A2, SLC26A7, SLC28A2, SLC29A4, SLC34A1, SLC35B1, SLC38A2, SLC4A2, SSR2, STC1, STOM, WNK2

Column: mbc-32-169.nxml--Enzymes
Genes (21): ADPRH, CBR1, CSNK1A1, CTRL, DPEP2, DPP7, GSTM2, GSTT1, GZMA, IRAK1, LRGUK, MAN2B1, MINDY4, MTHFS, PPCS, PTER, PTPRC, SOD1, TPSD1, TRHDE, TUT4

Column: mbc-32-169.nxml--Others
Genes (41): A4GALT, AFP, AGRP, AGXT, C1QL2, C8G, CD4, CD82, CD83, CHIA, CMTM6, CRISPLD2, CSRP1, CTSO, DEPP1, EXOSC2, EYS, F8A1, GC, HBA1, HBM, HBZ, HGF, HP, KLKB1, KRTAP4-4, MCEE, MLF2, NELL1, PROZ, PRR4, SNN, SOCS1, TEX11, TMUB1, TP53INP2, TPO, TRAT1, TSHB, UFM1, VCX

Column: mbc-32-169.nxml--Unknown_Function
Genes (20): ANKRD36, C12orf76, C8orf82, CFAP141, CLUL1, CUTA, CYB561D2, LENG8, MAGEA12, MYEOV, OCIAD1, PAGE1, PMF1, RTL9, SLC38A12, SLFN12, TSGA10IP, TSPYL1, TXNDC16, WBP1L
